Source: Rummagene, which extracts columns of genes from supplementary tables. Genes are given as human symbols even where the study used another organism, and not in the table's order.

Genes (8): KLF9, KLF15, CXCL8, KLF6, KLF10, KLF3, KLF12, TXNIP
Column: 1475-2840-13-8.nxml--Unnamed_0
Caption: modulate different signaling pathways. We focused on three differentially expressed miRNA: miR-181C, miR-15a and miR-**2**  Putative target genes of the selected miRNA (Target scan analysis)KLF3KLF10KLF12IL8TXNIP

Genes (5): KLF3, KLF10, TXNIP, KLF12, CXCL8
Column: 1475-2840-13-8.nxml--miR-20b

Paper: PMC3893386
